Paper: PMC12674259
Gene lists read by software from the paper's tables and supplementary files (Rummagene). Names were converted to human gene symbols, whatever the organism studied; row order is not kept.

Column: LABT_35_2298399.nxml-Table_1-Gene_name
Genes (15): PNPLA2 GPAM LIPE PLIN2 SREBF1 FASN SCD LPL UXT GPAT4 DHCR7 GTF3A DGAT2 PLIN3 SLC2A4
